Paper: PMC11010627
Gene lists read by software from the paper's tables and supplementary files (Rummagene). Names were converted to human gene symbols, whatever the organism studied; row order is not kept.

Column: main.nxml-Table_1-Antibodies
Genes (11): ADAM10, BACE1, DLG4, IDE, MFF, MFN1, MFN2, OPA1, PINK1, PSEN1, SYN1
